Gene lists read by software from the paper's tables and supplementary files (Rummagene). Names were converted to human gene symbols, whatever the organism studied; row order is not kept.

Genes (35): CCN1, CCN2, CTIF, DAAM1, DBNDD2, DCLK2, DST, ECM1, EFEMP1, EPDR1, EPHA2, ETV5, EXO5, FAM111B, FAM171A1, FBN1, FGD4, FGF12, FGF2, FHL2, FJX1, FKTN, FOSL1, FOXE1, FSTL1, FZR1, GAB2, GADD45A, GADD45B, GJB3, GPRC5A, HEG1, HIVEP3, ICAM1, MARCOL
Column: gkae1273_supplemental_file.pdf-28-CSF1

Genes (36): ELAPOR1, IGFBP3, IGFBP4, IGFBP6, IGFBP7, INO80C, ITGB8, KIAA1217, KLHDC7A, KLHL29, KRT80, LBH, LCMT2, LIMA1, LIMS2, LOX, LOXL2, LRIF1, LY6K, MAL2, MAMDC2, MAML2, MAP1B, MAP4K4, MDGA1, MET, MICAL2, MMP24, MPP7, MUC16, MYLK, NAV2, NDRG1, NEXN, NFATC2, NHS
Column: gkae1273_supplemental_file.pdf-29-IGF2BP2

Genes (36): NPR3, NRP1, NRSN2, NRXN3, NTN4, NYAP2, OLR1, OR51I1, OSBP2, PAPSS2, PCDH7, PDE2A, PDGFB, PDLIM7, PEA15, PLCXD2, PLK2, PMEPA1, PPP2R2C, PRKAR1B, PROSER2, PTGES, PTPRE, PUS7L, RBM12B, RNF212, ROR1, RTN4RL2, RUSC2, SAMD9, SDC2, SERINC2, SERPINE1, SERPINE2, SH3BGRL3, SLC27A2
Column: gkae1273_supplemental_file.pdf-30-NLRP1

Genes (35): SP140L, SPINK13, SPRED2, SPRY2, STC2, STXBP6, SULF2, SYNE1, TGFB2, TGFBI, THSD4, TIGD2, TLE4, TNFAIP8, TNFRSF10C, TNFRSF10D, TNFRSF12A, TNFRSF21, TUFT1, UBASH3B, UTRN, VGLL3, WNT5A, XAGE2, ZBTB20, ZFP82, ZNF121, ZNF134, ZNF221, ZNF226, ZNF232, ZNF234, ZNF239, ZNF274, ZNF283
Column: gkae1273_supplemental_file.pdf-31-SLC7A11

Genes (36): DNAJC22, ENDOD1, EPS8L3, ERBB3, FHL1, GLCE, GNG4, GRB14, GRTP1, H2BC3, HMCN1, HMGCL, HMGCR, HMGCS1, HNF4A, HSD17B7, IDI1, INSIG1, KDM7A, KREMEN1, MEOX1, MGAT4A, MLXIPL, MSMO1, MYO16, NREP, PAIP2B, PAPPA2, PDK3, PTGS2, RASGEF1B, RGS2, RNF150, RPL30, TENT5A, TMT1B
Column: gkae1273_supplemental_file.pdf-33-DIRAS1

Genes (12): SETDB2, SNCA, SOAT1, SORBS2, SQLE, SREBF1, STARD4, TNFRSF1B, TOX3, TSPAN18, USH1C, YBX2
Column: gkae1273_supplemental_file.pdf-34-SERPINI1

Paper: PMC11879086
